Paper: PMC7434575
Gene lists read by software from the paper's tables and supplementary files (Rummagene). Names were converted to human gene symbols, whatever the organism studied; row order is not kept.

Column: ott-13-8095.nxml--gName
Caption: of GSE49003, TARGET, and GSE21257 using univariable Cox regression to identify 15 prognostic MRSs (**Table 3**)  HR and p value for 15 Prognostic MRSHRFRAS1TNFRSF21IL10RATLR7TM4SF1PLOD2LPXNEBI3LCP2CXCL16SPINT2PEA15IFNGR1LITAFGPSM3
Genes (16): TLR7, LITAF, IFNGR1, FRAS1, HR, EBI3, PLOD2, TM4SF1, SPINT2, GPSM3, CXCL16, LCP2, LPXN, PEA15, TNFRSF21, IL10RA
